Paper: PMC10804933 (part 16 of 19)
Source: Rummagene, which extracts columns of genes from supplementary tables. Genes are given as human symbols even where the study used another organism, and not in the table's order.

Column: mmc1.xlsx-Table_S7-Unnamed_78
Genes (1078): AADAT, AATF, ABCA13, ABCA7, ABCC1, ABCC11, ABCC3, ABCC6, ABCG8, ABHD1, ABHD17B, ABHD5, ABTB3, ACMSD, ACOT12, ACSM3, ACTL6B, ACVR2A, ADAM29, ADAMTS10, ADAMTS19, ADAMTS20, ADARB2, ADCY8, ADD2, ADGRB1, ADGRF3, ADGRL3, AFDN, AGAP4, AGK, AKAP6, AKAP9, AKR1C1, AKR1D1, AKR7A3, ALDH8A1, ALK, AMH, AMPH, AMY2B, ANK3, ANKRD36, ANKRD36C, ANKRD50, ANKZF1, ANO5, AP3S1, ARHGAP23, ARHGAP28, ARHGAP40, ARHGAP44, ARHGEF12, ARHGEF19, ARHGEF37, ARID1B, ARL9, ARMC12, ARMH4, ARRB1, ARRDC4, ARSL, ASAH2B, ASIC1, ASIC4, ASNS, ASRGL1, ASTN1, ASXL3, ATCAY, ATP2B1, ATP8A2, ATXN7, AXIN2, AZU1, B3GALT2, B3GALT5, B4GALT6, BACH1, BACH2, BCAS4, BCAT1, BCL11A, BCOR, BEND3, BEND7, BICC1, BMI1, BRICD5, BRPF3, BTN3A1, C19orf67, C1QTNF1, C1QTNF9B, C1orf162, C1orf226, C20orf204, C2orf66, C2orf80, C4orf33, C5orf47, C6orf58, C8orf89, CA10, CACHD1, CACNA1G, CACNA2D3, CACNB3, CACNG2, CACNG4, CADPS, CAMK1G, CAMK2D, CAMK2N1, CAPN13, CAPN14, CBFA2T3, CBLN4, CBX7, CBY3, CCDC126, CCDC14, CCDC149, CCDC177, CCDC196, CCDC33, CCDC60, CCDC66, CCDC77, CCL27, CCNJ, CCSER1, CD200, CDADC1, CDC42EP3, CDH10, CDH12, CDH22, CDH26, CDH8, CDHR2, CDK20, CDKL5, CDON, CDR2, CDRT4, CEACAM19, CEL, CELF3, CELF4, CELF5, CEMIP2, CEP112, CERS6, CES4A, CES5A, CFHR1, CHL1, CHRM2, CHRM5, CHRNA7, CHST1, CHSY3, CILK1, CLEC18B, CLEC4A, CLIP4, CLUL1, CLVS2, CNDP1, CNGB1, CNKSR2, CNKSR3, CNN2, CNTN6, CNTNAP2, COL15A1, CPA6, CPEB3, CPT1B, CRHBP, CRIP3, CRY1, CSAD, CSMD1, CSRNP2, CTNNA2, CUX2, CUZD1, CXCL13, CXXC4, CYLD, CYP2C8, CYP2D6, CYP2E1, CYSLTR1, CYTH1, DACT1, DCAF4L1, DCAKD, DCDC2C, DDX17, DDX4, DENND5B, DHDH, DIO2, DIP2C, DIRAS2, DIRAS3, DLEU7, DLG1, DLG2, DLG3, DLGAP1, DLGAP4, DMBX1, DMTN, DNAH1, DNAH17, DNAJC5G, DNER, DNMT3B, DOC2B, DOCK4, DOK4, DOK6, DPF1, DPP10, DRAXIN, DRC5, DRP2, DSCAM, DSCAML1, DSE, DSEL, DTNB, DTX1, DUSP19, DUSP4, DYRK3, EDARADD, EEFSEC, EFNA5, EIF3C, ELMOD1, EML6, EMX2, ENC1, ENDOD1, ENPP3, EPB41L1, EPB41L4A, EPB41L5, EPHA1, EPHA10, EPHA3, EPM2A, ERC2, ERICH2, ERRFI1, EVL, EXOC5, F8A3, FAAH, FAM110B, FAM117B, FAM124A, FAM133A, FAM13C, FAM174B, FAM228A, FAM78B, FAM86B1, FAM90A26, FAT3, FAXC, FBN1, FBXL17, FBXO6, FBXW10, FBXW10B, FBXW12, FCSK, FERMT2, FGD3, FGD6, FGF11, FGF13, FGF14, FGF17, FGF9, FHL2, FIGN, FJX1, FLRT2, FLRT3, FMO5, FNBP1L, FNDC3A, FOXO1, FOXP1, FOXP2, FRAS1, FRAT1, FRMD3, FRMD5, FTSJ1, FZD1, G0S2, GABRA3, GABRB3, GABRG3, GAD1, GAD2, GAL, GALC, GALNT13, GALNT14, GALNT18, GALNTL6, GALP, GALT, GARIN1A, GARIN2, GARNL3, GATA2, GATA3, GCM2, GCNA, GFRA2, GLCE, GLIPR1, GLIPR1L2, GLYCTK, GMDS, GNG2, GOLGA6L10, GOLGA6L9, GOPC, GPC2, GPHN, GPN2, GPR19, GPR22, GRAP2, GREM2, GRIN1, GRIN2A, GRIN2B, GRIN2D, GRIN3A, GRIP2, GRK3, GRM1, GRM5, GRM6, GSE1, GSG1L, GSKIP, GSTA4, GSTO2, GTF2IRD1, GTF2IRD2B, HAPLN2, HAS3, HBD, HBE1, HCN1, HCN3, HCRTR2, HDAC11, HDX, HEXD, HGF, HHIP, HIC2, HIP1R, HIPK2, HMCN1, HMGCLL1, HOMER2, HPCAL4, HPGD, HPX, HRCT1, HTR1E, HTR7, ICA1, IGF1, IGFL4, IGSF21, IGSF3, IGSF5, IGSF9, IL1RAPL1, IL20RB, ING3, INTS6L, IP6K3, IPCEF1, IQGAP2, IQSEC3, IRX2, IRX3, IRX5, ISOC1, ITGA8, ITPR3, JADE1, KALRN, KAT6B, KCNAB3, KCND2, KCNH8, KCNIP2, KCNJ3, KCNK1, KCNK2, KCNMB2, KCNN1, KCNT1, KCTD12, KCTD4, KEL, KHDRBS2, KIAA0825, KIAA1549, KIDINS220, KIF21B, KIF3C, KIFC3, KIRREL1, KIT, KIZ, KLHL13, KLHL2, KLHL23, KLHL34, KLHL4, KLHL41, KLHL7, KLKB1, KMT5B, KRABD2, KSR2, L2HGDH, L3MBTL4, LAG3, LAMB4, LANCL1, LANCL2, LCA5, LCLAT1, LDB2, LDLRAD3, LDOC1, LEF1, LHFPL4, LHX5, LIN28B, LIN7A, LINC02798, LINGO2, LIPA, LMBR1L, LMNA, LMO1, LMO4, LMO7, LMTK3, LNX1, LPIN1, LRCH2, LRFN2, LRFN5, LRP12, LRP1B, LRRC20, LRRC28, LRRC3B, LRRC49, LRRC55, LRRC7, LRRCC1, LRRTM2, LRRTM4, LRTM1, LSAMP, LVRN, LYPD5, LYRM9, MACO1, MAGEC3, MAGED4, MAGI2, MAMDC4, MAML3, MAN2A1, MAP2, MAP3K9, MAPK11, MAPK12, MAPK8, MARK1, MAST2, MC1R, MC4R, MCF2, MCHR2, MDGA2, ME3, MEIS2, MEIS3, METTL24, MEX3B, MFHAS1, MFSD6, MGAT5B, MID1, MID2, MINAR1, MINAR2, MIPOL1, MKRN3, MLANA, MLLT3, MNAT1, MPP7, MREG, MRTFB, MSANTD2, MSH4, MST1R, MTCL3, MTHFSD, MTMR4, MTMR6, MTSS1, MVB12B, MYBPC2, MYL11, MYO16, MYO18A, MYO3A, MYO3B, MYOM2, MYRFL, MYT1, MYT1L, N4BP2, NAALAD2, NABP1, NALCN, NALF1, NAT16, NBEA, NCAM1, NCAM2, NDST3, NDST4, NEDD4L, NELL1, NETO1, NEU3, NEURL1, NGEF, NGLY1, NINL, NIPAL3, NKAIN2, NKAIN3, NKD1, NLN, NMBR, NOCT, NOD2, NOL4, NOMO2, NOMO3, NOP9, NOS1AP, NOXA1, NOXO1, NPAS2, NPFF, NPIPA8, NPR1, NR2E3, NR2F2, NRSN1, NRXN3, NSG2, NTM, NTSR1, NUDT19, NUP93, NYAP2, OIT3, OLFM3, OLFML2B, OSBPL8, OSGEP, OTUB2, OTUD3, OTUD7A, OTX2, PACRG, PAG1, PAK5, PAK6, PAM, PANK3, PARP16, PARP3, PARP8, PATJ, PAX7, PBX1, PBX3, PCBP3, PCDH10, PCDH11X, PCDH20, PCDH9, PCDHA11, PCDHA13, PCDHAC1, PCDHB13, PCDHB14, PCDHB4, PCDHB6, PCDHGA8, PCDHGA9, PDE4B, PDE7A, PDE9A, PDZD7, PDZK1IP1, PECR, PELI2, PER3, PFKFB1, PHC1, PHETA1, PHF10, PHF21B, PHIP, PID1, PIGZ, PIK3R3, PKD1L3, PLA2G4C, PLAAT5, PLCB1, PLCH1, PLCL1, PLCXD3, PLEKHA6, PLEKHG5, PLPP5, PLPPR5, PLXNA2, PMEPA1, PNOC, POLR2J2, POU2AF1, POU2F2, POU3F3, POU6F1, PPEF1, PPFIA2, PPIE, PPM1E, PPM1L, PPP1R3E, PPP2R3A, PPP3R2, PRAG1, PRICKLE1, PRIMA1, PRKACB, PRKAR2B, PRKCA, PRKCE, PRKN, PRLR, PROM2, PROSER2, PRR22, PRSS12, PRTN3, PSD2, PSG1, PSG9, PSMC3IP, PSMG4, PSTPIP2, PTCHD4, PTGDR, PTGIS, PTGR3, PTH2, PTH2R, PTPN5, PTPRN2, PTPRT, PVALEF, PXDN, QPCTL, QSOX1, RAB11FIP4, RAB25, RAB27B, RAB3C, RAD9B, RAG1, RAI1, RAI2, RAPGEF4, RASA4B, RASGEF1B, RASSF5, RAVER2, RBFOX2, RBM25, RBM44, RCAN2, REEP1, RELN, REP15, RERE, RGPD4, RGS6, RGS7BP, RHOBTB3, RIC3, RIC8B, RIIAD1, RIMBP2, RIMKLA, RIMS2, RIMS4, RNF212, ROBO1, RORB, RPIA, RPP25, RPS6KA5, RPS6KA6, RPS6KB2, RRAS2, RSAD2, RTN4RL1, RYBP, RYR3, SAA2, SAMD5, SARM1, SASH1, SCAMP5, SCML1, SCN2A, SCN2B, SCN3A, SCRT1, SCRT2, SCUBE1, SDK1, SECISBP2, SEMA3C, SEMA3E, SEMA3F, SEMA4A, SEMA6A, SEMA6C, SENP8, SEPTIN14, SERF1A, SERF1B, SERPINE3, SESN1, SEZ6, SFTPD, SFXN3, SGIP1, SH3BGRL2, SH3GL3, SH3RF3, SHD, SHISA8, SHPRH, SIPA1L2, SIRT1, SIRT4, SLAIN1, SLC13A3, SLC16A10, SLC16A7, SLC16A9, SLC1A1, SLC1A2, SLC25A34, SLC26A5, SLC26A8, SLC27A6, SLC30A3, SLC35F3, SLC36A4, SLC37A1, SLC38A1, SLC41A2, SLC44A5, SLC45A2, SLC49A3, SLC4A10, SLC67A2, SLC6A15, SLC6A6, SLC8A1, SLC8A2, SLC9B2, SLCO4A1, SLCO5A1, SLFN5, SLITRK3, SLITRK4, SMAD9, SMARCAD1, SMC2, SMOC2, SMPD3, SNAI2, SNRPN, SNTB2, SNTG1, SOCS3, SORBS2, SORCS1, SORD, SOX11, SOX14, SP5, SPAAR, SPATA9, SPATS2, SPATS2L, SPHKAP, SPINK13, SPMIP3, SPOCK3, SPRY3, SPTBN1, SRCIN1, SRD5A3, SRGAP2, SRGAP2B, SRGAP2C, SRL, SRRM3, SRRM4, SSH2, ST3GAL1, ST6GAL2, ST6GALNAC3, ST7, STAT4, STK31, STK32B, STX11, STXBP5, SUSD4, SV2C, SVOP, SYCP2, SYN3, SYNDIG1L, SYNJ1, SYNPR, SYT1, SYT13, SYT14, TAC1, TACR3, TAF3, TAFA2, TAFA4, TAL1, TANGO6, TAS2R19, TAS2R30, TBC1D3D, TBX6, TCAIM, TCEANC, TCF20, TCN2, TECTA, TEKTIP1, TENM1, TES, TET2, TET3, TEX48, TFB1M, THEM6, THSD4, TIA1, TIAM2, TIGD2, TINCR, TLE3, TMC2, TMC3, TMED8, TMEFF2, TMEM108, TMEM132B, TMEM135, TMEM139, TMEM151B, TMEM177, TMEM178A, TMEM178B, TMEM191B, TMEM191C, TMEM260, TMEM268, TMEM39B, TMEM88, TMSB15B, TMTC2, TMTC4, TNFAIP2, TNFRSF25, TNIK, TNKS, TNNT1, TOE1, TOM1L1, TOP2B, TOX, TOX2, TOX3, TP53BP2, TP53I11, TP53INP2, TPK1, TRAM1L1, TRDN, TRERF1, TRIM16, TRIM54, TRIM67, TRIM9, TRPC5, TRPC5OS, TRPC7, TRPM3, TRPV5, TSHZ1, TSNARE1, TSPAN11, TSPAN18, TSPAN2, TSPYL6, TSSK3, TTC32, TTC36, TTLL12, TTLL2, TUBA3D, TVP23A, TVP23C, TXNDC16, UCP3, UGT8, ULBP3, UNC13B, UNC13C, UNC5A, UNC5D, UNC79, UNCX, USP49, USP51, USP6, UTP23, UTRN, VAV3, VCF2, VLDLR, VOPP1, VSIG10L, VSIG10L2, VSNL1, VSTM2A, VSTM5, VWA5A, VWCE, WASF1, WASHC1, WDR25, WHRN, WNK3, WNT2, WNT2B, XPO6, YIPF7, YPEL4, ZBTB38, ZBTB44, ZC2HC1A, ZC4H2, ZCCHC14, ZDHHC11B, ZDHHC15, ZDHHC21, ZFAT, ZFHX3, ZFHX4, ZFP69B, ZFPM1, ZFPM2, ZIM2, ZKSCAN8, ZMAT4, ZMYND8, ZNF117, ZNF124, ZNF135, ZNF157, ZNF180, ZNF181, ZNF195, ZNF211, ZNF232, ZNF280B, ZNF3, ZNF300, ZNF33B, ZNF362, ZNF382, ZNF385D, ZNF391, ZNF415, ZNF443, ZNF454, ZNF462, ZNF501, ZNF506, ZNF516, ZNF519, ZNF525, ZNF528, ZNF540, ZNF566, ZNF577, ZNF578, ZNF583, ZNF608, ZNF630, ZNF649, ZNF660, ZNF689, ZNF695, ZNF697, ZNF71, ZNF711, ZNF761, ZNF765, ZNF77, ZNF792, ZNF852, ZNF93, ZSCAN16, ZSCAN2, ZSWIM4, ZSWIM5

Column: mmc1.xlsx-Table_S7-Unnamed_79
Genes (1136): ABCA6, ABCB9, ABCC10, ABCC2, ABCD1, ABCF2, ABCF3, ABCG4, ABHD12B, ABLIM2, ABO, ABTB3, ACADS, ACAP3, ACHE, ACOT1, ACOT12, ACRBP, ACTN2, ACY1, ADAM11, ADAM33, ADAMTS15, ADAMTS20, ADAMTSL3, ADCK5, ADCY2, ADCY5, ADGRA1, ADGRA2, ADGRB1, ADGRB2, ADH6, ADM5, ADRA2A, ADRB1, ADSS1, AGBL4, AHI1, AHNAK2, AHRR, AIPL1, AK5, ALCAM, ALDH1B1, ALDOA, ALS2CL, AMH, AMIGO1, ANAPC2, ANK3, ANKRD18B, ANKRD20A1, ANKRD24, ANKRD30BL, ANKRD33, ANKRD34B, ANKRD36, ANKRD36B, ANKRD36C, ANKRD39, ANKRD55, ANO5, ANO7, AP1G2, AP4B1, APC2, APLN, AQP8, ARHGAP36, ARHGAP44, ARHGEF19, ARID3B, ARL17B, ARL4D, ARMC12, ARPP21, ARRB1, ARTN, ARX, ASB16, ASIC2, ASPA, ASPG, ATP13A1, ATP6V0A4, ATP8A2, ATXN1L, ATXN7L3, AUP1, AVIL, AVPR1B, AZU1, B3GALT6, B3GNT4, BAIAP3, BAK1, BCAT2, BCL11B, BCL6, BCOR, BEGAIN, BEND4, BEND6, BEST3, BICDL1, BICRA, BLACAT1, BLID, BMF, BMP3, BMP4, BMPER, BOLA2B, BRINP2, C10orf67, C11orf87, C11orf97, C12orf60, C19orf47, C1QL2, C1QL3, C1orf105, C22orf42, C2CD2L, C3orf18, C5AR1, C6orf163, C8orf34, C8orf89, CACFD1, CACNA1B, CACNA1C, CACNA1D, CACNA1E, CACNA1H, CACNA1I, CACNA2D2, CACNA2D3, CACNB3, CACNG2, CACNG3, CACNG4, CACTIN, CADM1, CALB2, CALCR, CALY, CAMK1G, CAMK2A, CAMK2B, CAMKV, CAMSAP3, CAPN13, CAPN14, CAPN5, CARD10, CASKIN1, CASQ2, CASZ1, CATSPERT, CAVIN4, CBLN4, CCBE1, CCDC149, CCDC177, CCDC190, CCDC24, CCDC60, CCDC71L, CCDC74B, CCK, CCKBR, CCN3, CCR10, CD6, CD8A, CD8B, CDH12, CDH13, CDH22, CDH23, CDH24, CDH26, CDH4, CDIPT, CDK3, CDK5R1, CDKL5, CDON, CDR2L, CDRT4, CEL, CELF3, CELF4, CELF5, CELF6, CELSR3, CEMIP2, CEP170B, CEP250, CEP295NL, CERS4, CES5A, CFP, CGN, CHD3, CHPF, CHRNA10, CHRNA2, CHRNA4, CHRNA6, CHRNA7, CHRNB1, CHRND, CHST10, CHSY3, CKMT1A, CKMT1B, CLCN2, CLDN1, CLDN16, CLEC2A, CLEC4A, CLGN, CLSTN2, CLSTN3, CLUH, CLXN, CMC4, CMKLR2, CMPK2, CNBD1, CNGB1, CNTN2, CNTNAP3, CNTNAP3C, CNTNAP5, COL15A1, COL19A1, COL26A1, COL7A1, COLEC11, COPG1, CPNE7, CRABP1, CRACD, CRHR1, CRHR2, CRLF2, CRYM, CTRL, CUX2, CYP19A1, CYP1B1, CYP3A43, CYP4Z1, CYRIA, DACT1, DAPK1, DCBLD2, DCST2, DDIAS, DDX41, DGAT2, DGKE, DGKK, DGKQ, DHCR24, DHFR2, DHRS4, DHX58, DLG2, DLG4, DLGAP2, DLK2, DLX1, DLX2, DLX5, DLX6, DMRT3, DNAH17, DNAH2, DNAJB13, DNAJC25, DNASE1L1, DND1, DNLZ, DNM1, DOC2A, DOC2B, DOK3, DOK5, DOK6, DOP1B, DPF1, DPP10, DPYD, DRP2, DSCAML1, DTX4, DUSP2, DYNC1I1, DYSF, EBF2, ECEL1, EEF1AKMT3, EFCC1, EFNB2, EGFL6, ELAPOR1, ELAVL4, ELF3, ELFN2, ELOVL1, ELOVL4, EME2, EMID1, EML1, EMX1, EMX2, ENOX1, ENPP3, ENTREP2, EOLA1, EPHA3, EPHA5, EPHA6, EPHB1, EPOP, ERAS, ERCC2, ERFL, EXD1, EXTL1, FAAH, FAAP100, FAHD1, FAIM2, FAM110C, FAM124B, FAM135B, FAM184B, FAM81A, FAR2, FBLIM1, FBN3, FBRSL1, FBXO32, FCHO1, FEZF2, FGD3, FGF12, FGF17, FGF18, FGF20, FGF22, FGF7, FGFR4, FIGN, FITM2, FIZ1, FLRT1, FLRT2, FNDC9, FOXG1, FOXJ2, FOXO1, FOXO6, FRAT1, FRMD3, FRMD4A, FRMPD4, FTCD, FUCA1, FUT7, FXYD7, FZD2, FZD8, GAA, GABRA4, GABRA5, GABRB1, GABRG3, GAD2, GAL, GALNT13, GALNT6, GALNT8, GALNTL6, GALP, GARIN2, GAS2L2, GCH1, GDA, GDPD3, GGT1, GLB1L3, GLIS2, GLRA2, GLYCTK, GNGT1, GNRH1, GOLGA6L9, GOLGA7B, GOLGA8N, GOLT1A, GPR139, GPR149, GPR176, GPR22, GPR26, GPR68, GPR83, GPR88, GPRASP2, GPSM1, GPT, GRIA1, GRIA3, GRIK3, GRIN1, GRIN2B, GRIN3A, GRIP2, GRK7, GRM2, GRM5, GRM8, GRWD1, GRXCR2, H2AC15, H4C13, HAP1, HCCS, HCN2, HCRT, HCRTR1, HCRTR2, HDAC11, HECW1, HELZ2, HES7, HFE, HGFAC, HGH1, HHLA1, HOATZ, HOXA3, HPSE2, HPX, HRH1, HRH3, HS3ST1, HS3ST4, HSD11B1L, HSF5, HTR1E, HTR2A, HTR2C, HTR4, HTR6, HTR7, ICOSLG, IGFL4, IGLL1, IGSF9, IL11, IL12RB2, IL13RA2, IL17RD, IL18BP, IL1RAPL1, IL1RAPL2, INPP5J, INTS15, IPO13, IQCJ, IQCJ-SCHIP1, IQSEC3, ISL1, ISLR2, ISM2, ITGA2, ITGA3, IZUMO4, JADE2, JAG2, JAZF1, JMJD4, JPH1, KALRN, KAZN, KCNA3, KCNA5, KCNB2, KCNC2, KCNG1, KCNH4, KCNH5, KCNH7, KCNIP2, KCNK2, KCNMB2, KCNQ2, KCNQ3, KCNQ5, KCNT1, KCNV1, KCTD15, KCTD16, KEL, KHDRBS3, KIAA0319, KIAA1217, KIF26A, KIF26B, KIFC2, KL, KLC2, KLF11, KLHL10, KLHL11, KLHL14, KLHL17, KLK13, KMT5C, KNDC1, KRT18, KSR2, KYNU, LANCL3, LARP6, LAT, LBX1, LDB2, LEFTY1, LGALS13, LGI1, LGI2, LHX2, LHX6, LIMCH1, LIME1, LMO3, LMTK3, LONRF2, LPA, LRFN2, LRFN3, LRRC37A2, LRRC56, LRRC61, LRRC7, LRRC75B, LRTM2, LSMEM1, LSR, LTK, LVRN, LY6E, LYPD6B, LYRM9, LZTS1, LZTS2, MAB21L2, MACC1, MAGEC3, MAGED4, MAGEL2, MAGIX, MAMSTR, MAP1LC3B2, MAP2K3, MAP7, MAPK12, MAS1, MAST1, MATK, MATR3, MCAT, MCHR2, MEIS2, MEPCE, MET, MID1IP1, MINAR1, MLLT3, MLXIPL, MME, MMEL1, MMP16, MMP17, MOB3B, MPPED1, MPPED2, MROH6, MS4A13, MSANTD1, MSH4, MSS51, MST1R, MYBPC2, MYH15, MYH7, MYO3A, MYO5B, MYRFL, MYT1L, N4BP2L1, NALF1, NANOG, NAPRT, NAV3, NBEAL2, NBPF20, NBPF3, NCAPH2, NEBL, NECAB1, NECTIN1, NEDD4L, NEGR1, NELL2, NEURL1, NEUROD2, NEUROD6, NFASC, NGEF, NKAIN1, NKAIN2, NKPD1, NNMT, NOMO3, NOP2, NOP9, NOX3, NPAP1, NPAS1, NPAS2, NPIPA2, NPIPA8, NPIPB6, NPNT, NPR3, NPTXR, NPY1R, NR4A2, NRGN, NRP1, NRSN2, NRXN2, NRXN3, NSG2, NTN4, NTSR1, NUMBL, NWD2, NXNL2, NXPH2, OCA2, OGDHL, OIT3, ONECUT1, ONECUT3, OPN3, OPRD1, OPRL1, OPRM1, OR10A2, OR2AT4, OR2L13, OR6A2, ORC1, OSBPL5, OSBPL7, OTP, OTX1, OXTR, P2RY11, PAK3, PALM, PALM2AKAP2, PALMD, PAQR7, PATE2, PAX5, PAX8, PCBP4, PCDH1, PCDH11X, PCDH19, PCDH20, PCDHA1, PCDHA11, PCDHAC1, PCDHB13, PCDHB15, PCDHB3, PCDHB4, PCDHGA11, PCSK1, PCYOX1L, PDE2A, PDE4A, PDE4DIP, PDGFD, PDIA2, PDZD7, PDZRN3, PEG3, PERP, PEX12, PEX5, PEX5L, PFKP, PHACTR3, PHF24, PHLDA1, PHYHIP, PIGW, PIM2, PIP5KL1, PKD1L3, PKLR, PKP2, PLA2G4C, PLAAT1, PLB1, PLCD4, PLCH2, PLD3, PLEKHG3, PLGLB2, PLPPR1, PLPPR4, PLPPR5, PLXNA1, PLXNA2, PLXNA3, PLXNA4, PNMA3, PNMA5, PNO1, PNOC, PNPLA7, PODNL1, POLD1, POLR2J2, POU3F1, POU4F1, POU4F2, POU6F2, PPARGC1A, PPEF1, PPIAL4G, PPM1J, PPP3R2, PRB2, PRDM6, PRICKLE2, PRKCD, PRKCG, PRKCQ, PRKG2, PRLR, PROKR1, PRR14, PRR22, PRR36, PRTN3, PRUNE2, PSEN2, PTH2R, PTPN20, PTPN5, PTPRD, PTPRN, PTPRN2, PTPRR, PVALB, PWWP3B, PXDN, PYY, RAB11FIP1, RAB25, RAD51AP2, RAD51D, RAI2, RAPGEF3, RARB, RARRES2, RASAL1, RASD2, RASGEF1A, RASGRF1, RASGRF2, RBFOX1, RBP4, RBP5, RD3, REEP1, REEP4, RFPL2, RGPD8, RGS13, RGS17, RGS4, RGS9, RIMBP2, RLBP1, RNF103, RNF128, RNF182, RNF207, RNF212, RNF40, RNPEPL1, ROBO2, ROPN1B, RSAD2, RSPO3, RSPO4, RTL8B, RUNX1T1, RWDD2B, RXFP1, RXRA, RYR2, SACK1B, SACK1H, SALL4, SATB2, SCG2, SCG5, SCML4, SCN10A, SCN7A, SCN9A, SCRT2, SCUBE1, SEMA3E, SEMA3F, SEMA4A, SEMA4B, SEMA4D, SEMA6B, SEPTIN12, SERTM1, SETD1B, SEZ6, SGCG, SGCZ, SGSM1, SGSM2, SH2D4B, SH2D5, SH3BP2, SH3GL3, SH3RF3, SHANK1, SHB, SHC2, SHISA2, SHISA7, SHISAL1, SHISAL2A, SHOX2, SHTN1, SIM1, SIM2, SIX3, SIX4, SLA, SLA2, SLC10A4, SLC12A1, SLC12A5, SLC17A6, SLC17A7, SLC22A1, SLC22A13, SLC24A1, SLC25A35, SLC26A4, SLC26A8, SLC29A2, SLC29A4, SLC2A13, SLC2A8, SLC32A1, SLC35A2, SLC35F4, SLC37A4, SLC38A8, SLC43A1, SLC44A5, SLC45A1, SLC4A10, SLC4A3, SLC5A6, SLC5A7, SLC60A1, SLC67A2, SLC6A6, SLC6A7, SLC7A14, SLC7A3, SLC7A4, SLC9A2, SLC9A6, SLC9C2, SLCO3A1, SLCO4A1, SLCO4C1, SLCO5A1, SLIT1, SLIT3, SLITRK1, SLITRK3, SLURP2, SMCO2, SMN1, SMPD3, SMTNL2, SNPH, SNRNP25, SNTG1, SNTG2, SNURF, SNX32, SNX7, SOBP, SORBS2, SOWAHB, SOX30, SOX5, SP8, SP9, SPAAR, SPEG, SPHKAP, SPIRE2, SPNS1, SPTB, SPTBN4, SRL, SST, SSUH2, SSX2IP, ST14, ST8SIA2, ST8SIA5, STC1, STK31, STKLD1, STRC, STX11, STXBP6, STYK1, SULT1A2, SULT2B1, SVOP, SYBU, SYCP2L, SYNDIG1, SYNE4, SYNPO, SYT16, SYT3, SYT4, SYT5, SYTL5, TACR3, TAF5, TAFA1, TAS2R19, TBC1D13, TBC1D3D, TBC1D3L, TBKBP1, TBR1, TBX6, TCERG1L, TDRD6, TDRD7, TENM1, TENM2, TENM4, TEX101, TEX11, TEX12, TEX55, TFAP2C, TFAP2D, TFAP2E, THAP10, THNSL1, TIAM2, TIGD3, TIGD5, TIMP2, TJP3, TLE4, TLE6, TMC5, TMED8, TMEM108, TMEM131L, TMEM132A, TMEM132B, TMEM132E, TMEM145, TMEM150C, TMEM17, TMEM185B, TMEM196, TMEM198, TMEM201, TMEM229B, TMEM255A, TMEM268, TMEM35A, TMEM38A, TMEM44, TMEM52, TMEM64, TMEM74, TMEM81, TMPRSS13, TNFRSF25, TNFRSF6B, TNN, TNR, TNS4, TP53INP2, TP53RK, TP73, TPH1, TPPP, TRABD2A, TRAF1, TRAPPC3L, TRIM62, TRIM71, TRMO, TRMT2A, TRPC5, TRPC7, TRPM3, TRPM5, TRPV1, TRPV4, TRPV5, TSHZ2, TSHZ3, TSKU, TSNARE1, TSPAN2, TTBK1, TTC39A, TTLL2, TTLL8, TUB, TUBB8, TUBGCP6, TWIST2, UBALD1, UBE2QL1, UBQLN4, UBXN10, UCP3, ULBP2, UNC5A, UNC5D, USH2A, VAMP1, VAMP3, VANGL2, VAX1, VILL, VPS11, VSNL1, VSTM2A, VSTM2B, VWA5B1, VWA5B2, VWC2, VWC2L, VWCE, VWDE, WDR72, WDR86, WDR97, WIF1, WIPF3, WNT5B, WNT7A, WSCD2, XK, YIPF7, YPEL4, ZBTB16, ZBTB5, ZBTB6, ZBTB7A, ZBTB7C, ZC3H10, ZC3H11A, ZDHHC11B, ZDHHC12, ZDHHC18, ZDHHC19, ZEB2, ZFHX3, ZFR2, ZFYVE28, ZNF202, ZNF208, ZNF222, ZNF225, ZNF316, ZNF416, ZNF517, ZNF526, ZNF554, ZNF555, ZNF574, ZNF596, ZNF628, ZNF669, ZNF697, ZNF792, ZNF804B, ZNF845, ZNF860

Column: mmc1.xlsx-Table_S7-Unnamed_81
Genes (980): AAMP, ABCC2, ABHD4, ABTB3, ACER2, ACOT1, ACOT2, ACRBP, ACSL1, ACSL5, ACTC1, ACTL6B, ACVR1, ACY1, ADAM22, ADARB1, ADCY9, ADCYAP1, ADGRG3, ADGRL3, ADI1, ADIRF, ADISSP, ADPRHL1, ADRM1, AFMID, AFP, AIG1, AIMP2, AKAIN1, AKR1C1, AKR7A2, ALKAL1, ALOX12, ALOX12B, ALS2, AMER2, AMIGO1, ANAPC11, ANAPC15, ANK3, ANKRD23, ANKRD39, ANKRD65, AOC2, AP1S2, APBA2, APOA1, APOL4, AQP11, AQP7, ARHGAP28, ARHGAP40, ARHGEF19, ARSD, ARSJ, ARSL, ASB13, ASB14, ASB2, ASNS, ASNSD1, ASPDH, ASPHD1, ATF5, ATOH7, ATOH8, ATP2B1, AVEN, B3GALT9, BAIAP2, BARHL1, BATF2, BATF3, BCAS1, BEND3, BHLHE22, BHMT2, BICD1, BIK, BLACAT1, BMERB1, BMP1, BMP3, BOD1, BORCS6, BRINP2, BRIX1, BRPF3, BTC, BTG1, BTN2A2, BTNL8, BUD31, C11orf42, C19orf47, C19orf73, C19orf81, C1QB, C1QTNF7, C1orf105, C20orf144, C21orf91, C22orf39, C3orf18, C4orf51, C6orf52, C6orf58, C7orf33, CA14, CA5A, CACNA2D1, CACNG2, CACNG3, CACTIN, CADPS2, CAMK2D, CAPN13, CARD10, CASQ2, CASZ1, CATSPERE, CAVIN4, CBFA2T3, CBLB, CBLN1, CBY3, CCDC121, CCDC175, CCDC177, CCDC190, CCDC38, CCDC77, CCK, CCM2L, CCNE2, CCNG2, CCNJ, CCNJL, CCSER1, CD68, CDC20, CDCP1, CDH15, CDH22, CDH9, CDHR1, CDHR2, CDK15, CDKN2C, CDON, CDPF1, CELF4, CELSR3, CEMIP, CEMIP2, CENPV, CENPW, CEP164, CEP295NL, CERKL, CERS3, CFAP298, CFAP58, CFD, CHD7, CHN2, CHODL, CHRM5, CHST8, CHST9, CIAO2B, CIBAR2, CILK1, CLCN5, CLDN11, CLEC2A, CLGN, CLNK, CLP1, CLSTN2, CLTB, CLVS1, CMC1, CNKSR2, CNNM3, COL13A1, COL15A1, COL23A1, COL6A1, COMMD3, COMMD4, COPG1, COPG2, COQ5, CORO2B, COX8A, CPAMD8, CPLX3, CPS1, CPSF4L, CRABP2, CRACD, CREB3L4, CRHR1, CRTC3, CRX, CSRP2, CTBS, CTSO, CTXN2, CUBN, CXCL13, CXXC5, CYP2C8, CYP2D6, CYP3A7, DACH1, DACH2, DACT1, DAND5, DAO, DCAF12L2, DCLK3, DCST2, DCT, DDX31, DEDD, DENND2A, DEXI, DGKB, DHRS11, DIP2B, DISP3, DLGAP2, DNAJB7, DNAJC28, DNLZ, DNMT3B, DOK5, DOK6, DPF3, DPP6, DPY19L3, DPYD, DRAXIN, DRC2, DSCAML1, DSE, DUSP26, DUSP4, DUSP5, DYNC1I1, E2F7, ECT2L, EEF1AKMT3, EEF1AKMT4, EFCAB3, EFCAB5, EFNB1, EIF1AD, EIF5AL1, ELMOD2, ELP4, EML3, EN1, EN2, ENOX1, ENTREP2, EOLA1, EOMES, EPHA8, EPOP, EPS8, EPX, ERBB4, ERLIN1, ERV3-1, ESR2, ETFB, ETFRF1, ETV2, EYS, F13A1, F8, FA2H, FAM110B, FAM110C, FAM178B, FAM181A, FAM186A, FAM186B, FAM229B, FAM24B, FANCF, FASTKD4, FAT2, FBLN1, FBLN2, FBN2, FBXO25, FBXO31, FBXO43, FBXW10, FCGBP, FDXACB1, FEN1, FER1L6, FEZF1, FGD5, FGF13, FGF20, FGF7, FHDC1, FIGNL2, FILIP1L, FKBP7, FNBP1, FRAT2, FREM3, FRMD4B, FRMPD1, FSTL3, FSTL4, FTSJ1, FUT1, FUT8, FZD1, FZD2, GABRG2, GADD45G, GAGE10, GALNT12, GALNTL6, GARIN5A, GATD3, GCHFR, GCNT2, GFI1B, GFPT2, GFRA2, GFRAL, GFY, GIMAP6, GJC2, GLB1L, GLIS1, GLRA1, GMNC, GNAI1, GNB5, GOLGA6L2, GOLGA6L7, GOLGA7, GPA33, GPBAR1, GPR137C, GPR156, GPR158, GPR176, GPR37L1, GREB1, GRIA2, GRK5, GRK6, GRM1, GRM8, GRPEL1, GSG1L, GSG1L2, GSTM3, GSTM5, GUCA1B, GUCY2D, H1-1, H2AC8, H2BC3, H3-3A, H3-3B, H3C4, H3C6, H4C11, H4C2, H4C4, H4C9, HARBI1, HDAC9, HDC, HDX, HEBP2, HECW1, HECW2, HHIPL1, HIPK4, HLF, HLX, HOXB4, HPCA, HPN, HSD17B1, HTR3E, HTR5A, HYAL1, IBA57, IFIT1, IFIT1B, IFIT2, IGDCC3, IGFBP6, IGFBPL1, IGLON5, IGSF1, IL11, IL17RE, IMPDH1, INSM1, ISLR2, ITGBL1, KARS1, KASH5, KCNA1, KCNH1, KCNJ3, KCNK1, KCNMB4, KCNN1, KCP, KHDRBS2, KIF12, KIF26B, KIRREL3, KLHL11, KLHL24, KLHL26, KLHL29, KLHL34, KLHL4, KLK2, KRABD2, KYNU, L3MBTL3, LAMB1, LBH, LBX1, LCORL, LDLRAD4, LECT2, LEMD1, LENG1, LGALS3BP, LILRB1, LINGO2, LINGO3, LMO2, LMTK1, LMX1A, LRIG3, LRP1B, LRP8, LRRC2, LRRC38, LRRC53, LRRC75A, LRRN3, LSMEM2, LXN, MAB21L1, MACROH2A2, MAD2L1BP, MAD2L2, MAGEE2, MAGIX, MAML3, MAN2A2, MAP3K9, MAP6, MAPK13, MAS1, MATN1, MBLAC1, MBNL2, MCTP1, MDGA1, MEGF11, MESP2, METTL1, MFAP2, MGST2, MID1, MLLT3, MMAA, MORC1, MPP3, MPPED1, MPZL3, MRPL21, MRPL23, MRPS33, MSRA, MST1R, MSTN, MT1F, MTX1, MUC17, MX1, MYB, MYBPHL, MYC, MYCL, MYD88, MYG1, MYL3, MYL5, MYO5C, MYT1, N4BP2L1, NAA80, NAGA, NCOR2, NDST4, NDUFA2, NDUFA6, NDUFB9, NEGR1, NEIL2, NEURL2, NEUROD1, NEUROD2, NEUROD6, NEUROG2, NFIB, NHLH1, NHLH2, NHSL2, NHSL3, NLGN1, NMRK2, NNAT, NOCT, NOL4L, NOX5, NPIPA3, NPIPA8, NPS, NPTX1, NPTX2, NRGN, NRK, NRN1, NT5E, NTMT1, NTRK1, NTSR1, NUAK1, NUDT1, NUDT12, NUDT22, NUDT4, NUTM2G, NWD2, OAS3, OMA1, ONECUT2, ONECUT3, OOEP, OPLAH, OR4N2, OSBP2, OTX2, OXR1, P2RY1, PABPC5, PACSIN1, PASK, PAX6, PAXIP1, PCBP4, PCCA, PCDHA1, PCDHA10, PCDHA3, PCDHA7, PCDHA9, PCDHB10, PCDHB12, PCDHB3, PCDHB4, PCDHB6, PCDHB9, PCDHGA10, PCDHGA5, PCDHGA6, PCDHGA8, PCGF1, PCSK9, PDCL2, PDE9A, PDGFC, PELI2, PGAM2, PGCKA1, PGLS, PGM5, PHACTR2, PHF5A, PHF7, PHTF1, PHYHIP, PIGP, PIWIL1, PKD2L2, PLAAT5, PLEKHD1, PLEKHH1, PLP2, PLPP2, PLXNA4, PNMT, PNPLA1, POLE4, POLR1H, POLR2I, POU2AF1, PPARGC1B, PPIAL4G, PPIF, PPM1D, PPP1R14C, PPP1R17, PPP1R1C, PRCD, PRDM8, PRDX1, PRKX, PRL, PRPH2, PRR4, PRSS23, PRSS51, PRSS55, PRTN3, PSG8, PSMG4, PTGER2, PTGR3, PTHLH, PTK6, PTPN22, PTPRM, PTPRO, PYCR3, RAB34, RADIL, RAET1E, RALBP1, RASAL3, RASGRF2, RASSF8, RBM24, RBM34, RBM44, RBM48, RBP2, RD3, REC114, REEP6, RELL1, RELN, REPS2, RERG, RGN, RGPD2, RGS7, RHBG, RIIAD1, RIN1, RIN2, RIPOR2, RITA1, RNF122, RNF182, RNF212, ROMO1, ROR1, RP9, RPEL1, RPGRIP1, RPH3A, RPL10, RPL10A, RPL19, RPL22, RPL23A, RPL26, RPL27A, RPL31, RPL34, RPL36A, RPL37, RPL37A, RPL38, RPL39, RPL39L, RPL9, RPS10, RPS13, RPS15A, RPS20, RPS23, RPS26, RPS27, RPS29, RPS3, RPS6KA5, RSPO2, RSPO3, RTL5, RTN1, RWDD2B, RXFP2, RXYLT1, RYR3, SACK1F, SAMD3, SAP18, SCN1B, SCNN1B, SCRT2, SDCBP, SDR9C7, SEMA3A, SEMA6C, SEMA6D, SEPSECS, SEPTIN5, SEPTIN6, SERF1B, SERINC5, SERPINA1, SERPINE3, SERPING1, SERTAD3, SESN3, SETD7, SFR1, SFXN3, SGK1, SH3BP5, SH3GL2, SH3PXD2A, SH3RF2, SHC4, SHCBP1L, SHD, SHF, SHLD3, SIGLEC15, SIRT1, SLC12A1, SLC14A2, SLC16A7, SLC17A7, SLC22A23, SLC23A1, SLC24A5, SLC25A11, SLC26A4, SLC27A6, SLC2A14, SLC35F2, SLC35F3, SLC35F4, SLC5A7, SLC6A5, SLC6A6, SLC9C1, SLCO5A1, SLIT2, SLIT3, SLITRK3, SLN, SMAD5, SMIM10, SMKR1, SMPDL3A, SMTNL1, SNRPB, SNX33, SOCS2, SOCS3, SOWAHB, SOX15, SOX3, SOX4, SPA17, SPAG6, SPIN2B, SPINK13, SPINK5, SPINK8, SPINK9, SPMIP2, SPOCK2, SPON2, SRL, SRRM5, SSBP3, SSTR2, ST6GAL2, ST6GALNAC3, ST8SIA6, STAMBPL1, STAP1, STC1, STEAP3, STK17A, STX6, STXBP1, STXBP5L, SULF1, SUV39H2, SV2B, SYNE2, SYP, SYT6, TAC4, TACR1, TAF5, TAFA2, TAS2R30, TBC1D9, TBR1, TCEAL5, TCN2, TCP10L, TEDC1, TEKT2, TENM1, TEPSIN, TESK2, TEX261, TEX48, TFAM, TFAP4, TFPT, THAP1, THAP11, THAP3, THAP7, THOC6, TIAM1, TIFA, TIGD3, TIMM8B, TIPE3, TLE1, TLE6, TLL1, TMC2, TMEM100, TMEM108, TMEM178A, TMEM196, TMEM198, TMEM235, TMEM237, TMEM238, TMEM250, TMEM255B, TMEM256, TMEM269, TMEM35B, TMEM63C, TMEM70, TMEM71, TMEM74, TMEM81, TMPRSS12, TMPRSS6, TP53BP1, TP53INP1, TPBG, TPT1, TRH, TRMT5, TRPC3, TRPC5, TRPC5OS, TRPM3, TSEN34, TSHZ1, TSHZ3, TSPAN15, TSPAN4, TSPAN9, TSPEAR, TTC32, TTLL12, TTLL13, TUBA1C, TWIST1, TWIST2, TXNDC16, UBA52, UBE2QL1, UNC5A, UNC5C, UNC5D, UNCX, UPK2, UPP2, USH2A, USP44, USP46, VAMP4, VASH2, VIPR1, VMAC, VPS25, VTCN1, VWA5A, VWC2, WDR18, WDR86, WNT2, XKR7, YDJC, YIF1A, YPEL1, YPEL4, ZAN, ZBTB18, ZBTB45, ZDHHC19, ZDHHC2, ZFHX4, ZFP37, ZFTA, ZIC1, ZIC2, ZIC4, ZIC5, ZNF114, ZNF132, ZNF165, ZNF212, ZNF225, ZNF250, ZNF33A, ZNF33B, ZNF341, ZNF385B, ZNF429, ZNF468, ZNF469, ZNF501, ZNF521, ZNF524, ZNF526, ZNF536, ZNF576, ZNF600, ZNF622, ZNF670, ZNF687, ZNF695, ZNF696, ZNF766, ZNF792, ZNF799, ZNF804A, ZNF821, ZNF878, ZNF880, ZNRD2, ZPBP, ZSCAN16, ZSCAN31, ZSWIM2, ZXDA
